Source: Rummagene, which extracts columns of genes from supplementary tables. Genes are given as human symbols even where the study used another organism, and not in the table's order.

Genes (37): BCL2L1 ITPR1 NAMPT SPNS1 DIRAS3 MAP1LC3C TP73 ITGA3 ERBB2 CDKN1A RGS19 ITGB4 CXCR4 DLC1 FOS PRKN ERO1A HSPB8 CX3CL1 BIRC5 APOL1 EIF4EBP1 CDKN2A ATG9B BID GRID2 P4HB BCL2 BAX SERPINA1 MYC PPP1R15A SPHK1 CCL2 NRG2 BAG3 TP53INP2
Column: fonc-10-01613.nxml--Gene_symbol; fonc-10-01613.nxml--Ensembl_ID
Caption: 19 were downregulated (Figures 1A,B). All of the differentially expressed genes are listed in **Table 1**  The differentially expressed ARGs in BUC (Tumor vs. Normal)ENSG00000147889ENSG00000197249ENSG00000089685ENSG00000078900ENSG00000181652ENSG00000187840ENSG00000176170ENSG00000141736ENSG00000015475ENSG00000005884ENSG00000100342ENSG00000171700ENSG00000197930ENSG00000185624ENSG00000169682ENSG00000132470ENSG00000171552ENSG00000087088ENSG00000197769ENSG00000152208ENSG00000151929ENSG00000105835ENSG00000087074ENSG00000006210ENSG00000121966ENSG00000162595ENSG00000124762ENSG00000171791ENSG00000164741ENSG00000136997ENSG00000158458ENSG00000078804ENSG00000150995ENSG00000185345ENSG00000152137ENSG00000108691ENSG00000170345

Paper: PMC7438560
